Paper: PMC12161480
Source: Rummagene, which extracts columns of genes from supplementary tables. Genes are given as human symbols even where the study used another organism, and not in the table's order.

Column: MOL2-19-1811-s001.docx-0-Gene_ID
Genes (43): MRPL24 IMPDH2 GMDS PTPRF LAMTOR2 SMUG1 TRPM4 OR51F2 TMEM97 RPLP0 ZNHIT1 APOF DPM2 APEX1 BZW2 FKBP4 NOP16 TTLL12 PHB2 SLC7A11 POLD2 HOXC6 GJB1 GLT8D2 RAB25 SMIM22 EEF1D MYC TMED3 ERBB3 DDTL PSMG4 FASN FBP1 ZWINT TMEM183A PILRB CAMKK2 CACNA1D SDF4 MYL5 TRPV6 TPI1

Column: MOL2-19-1811-s001.docx-1-gene
Genes (17): IMPDH2 LAMTOR2 FASN FKBP4 ERBB3 TMED3 RPLP0 POLD2 APEX1 FBP1 CACNA1D CAMKK2 PHB2 DPM2 RAB25 PSMG4 SMIM22

Column: MOL2-19-1811-s001.docx-2-gene
Genes (12): LAMTOR2 FASN TMED3 SMIM22 CACNA1D PSMG4 ERBB3 FKBP4 FBP1 APEX1 PHB2 RAB25

Column: MOL2-19-1811-s001.docx-4-Gene
Genes (11): PSMG4 RAB25 LAMTOR2 PHB2 CACNA1D FBP1 APEX1 FKBP4 TMED3 ERBB3 FASN

Column: MOL2-19-1811-s001.docx-5-gene
Genes (15): FBP1 DPM2 FASN RPLP0 CAMKK2 RAB25 TMED3 APEX1 PHB2 IMPDH2 ERBB3 CACNA1D POLD2 FKBP4 LAMTOR2
